Source: Rummagene, which extracts columns of genes from supplementary tables. Genes are given as human symbols even where the study used another organism, and not in the table's order.

Genes (1898): CAMKMT RAB43 PIGV TMEM156 BLVRA UBE2E1 POLDIP3 PFDN4 GNGT2 CDK18 VAMP5 PCK2 PCMT1 SUPV3L1 CCDC88B TMEM125 POLG MAN2A2 GK ACSF2 CD27 MMUT PSEN1 POLR3F FGGY GIPC1 PSMD14 TOX2 LHPP MAP3K3 ZKSCAN5 MAGEE1 TMEM161B CD9 MINDY1 IMPA1 EXD3 ELMO2 MRPS22 KCNMA1 CYBC1 EEF1AKMT1 ZNF142 GPR183 GIN1 MAP4K1 LETMD1 C9orf40 MAD2L1 FANCA KIF3B SHISAL2A RELA TCAF1 COP1 TNNI2 MAVS ARID3B AEBP2 ABHD8 JHY EXOC3L4 HERC2 TBC1D13 TIMM23B NAIF1 HARBI1 KNSTRN ST6GALNAC6 MGME1 NUP188 TTC33 TBC1D9B SLCO4A1 AMN1 H4C12 POLK SLC25A26 NRROS LOX ZBTB11 RHBDL1 TDP2 COL9A2 TAOK3 ERAP2 TUBGCP2 DHX8 ZNF546 POMZP3 HOXB7 SNX29 BSPRY CA11 EDRF1 ZBTB48 SPINK2 HELLS MEGF9 MX1 TEP1 AP1G2 CLIC3 COTL1 TTC39A OFD1 PABIR3 MESP1 CLDN3 TRAFD1 PLEKHO2 NSUN3 ZDBF2 TENT4B SPRTN ATAD3C FBXL4 DUSP1 DNAI4 ALMS1 WIPI2 SAV1 NAXD XKR6 ASAP3 RBM15 ZNF431 GOLGA8A NOL3 GORAB TNFSF13B CYFIP2 ZNF519 SEH1L PARP11 ZNF266 AP4B1 VAMP1 LRSAM1 ARHGAP26 FKRP TRAF7 PLEKHA1 OAF PAFAH1B1 ACP2 RASA4 PALS1 ZC2HC1A TMC6 PLAAT4 APOBEC3D ZP3 H3-5 CCDC28B SLC25A29 CCDC138 NUDT16 NMB FRG1 SLC27A1 HLA-DQB2 ZRSR2 TFDP1 ZNF92 EZH2 ANGPT2 SEC16A SH2D3C CYP27B1 LAG3 ZNF561 RRAD PLA2G2D HERC6 TAF4B CHD6 XKR9 ANKZF1 CLEC11A RLN2 C5orf63 CDKN2C DHRS11 HSH2D EIF5AL1 YPEL3 HK1 RIOK1 PLIN2 HCST GRK6 DFFB LBHD1 AP1B1 IFI35 TMEM200B IFFO1 ORAI3 DDIT4 ACVR2B AKAP11 WDR47 FOXO3B BOD1 THTPA COCH SUPT3H ZBTB42 FERRY3 GLE1 MAFF ELMOD3 TRIM5 MAP3K12 PELP1 PPFIBP2 GALE IRF1 ATG7 GPLD1 IMPA2 DNPH1 ZNF563 ZNF518B NLRP1 RBM7 NCAPD2 TMEM186 REV3L LAMA5 ARSB ZFAT YARS2 USP3 ZNF81 ATPAF2 HLA-DRB5 HSBP1L1 JMJD4 ICAM1 HNRNPUL1 TACC3 TDRD7 REM2 TSPAN5 UNKL FAM107B TUBD1 TMEM237 MOB2 ZNF76 ASB6 TUBB4A TRMT2A AP3S2 DYNLL2 ZNF226 MYADM TNK2 RBM28 ALG1L2 NLRP7 LPCAT3 CXorf38 ABHD15 STX1A DNAJC24 ZSWIM8 GGT1 ZGLP1 SRM PHC2 RCN3 DARS2 LIN9 GLIPR2 PAFAH1B3 CCDC7 POLD1 AGPS IPO11 LRRC45 NDC80 HIBCH SSH2 PLXNA3 DENND6A CRYBB1 SERAC1 SEMA6A ARFGAP1 TNRC18 SCLT1 IRF7 HAUS4 CEP128 GCN1 KIAA1549 POFUT3 DDB2 ZSCAN12 ELOVL1 TDG SENP3 STPG1 NTPCR IFRD1 ZFYVE19 ZNF16 SPAG1 BLMH FASTKD5 NUP153 BABAM2 ZNF75A UBAP2L PODXL2 OSR2 LUC7L RGS14 ATP9B TRIM28 PPWD1 SLC38A10 MINPP1 CDK5RAP1 CCDC18 SLC25A22 PAIP2B MC1R ZNF182 ZMYND19 TBCD PIERCE2 ABTB1 RPS2 SLC26A2 TMEM260 YRDC RALGAPA2 FLI1 DNPEP SUN2 MGRN1 TACO1 ITPR1 CELSR1 C16orf86 OSCP1 ZNF276 LCLAT1 ZMIZ1 PTPN22 ZNF432 SIPA1L1 CHKA CTSH TIGIT TAF1B MOCS2 MKS1 SERINC5 KIAA1586 BIVM PAK1 SWAP70 DIS3 PDE6B ITPRIPL2 TRPM4 PARVG OSBPL7 CDKN2A TMEM184B COXFA4L2 JAK3 H3-3A PLEKHA8 POLM ZSWIM3 LPCAT4 BBOF1 DCPS NAA35 NUAK2 MAN2B1 TLCD4-RWDD3 EML5 VAPB C4orf33 FAM185A MYL5 UNG GALNT10 SCNN1D ARHGEF40 KLHDC2 PRMT2IP ST7L SLC35C1 E2F6 PXK DIP2A KCNAB2 PMS1 MINK1 KLHL14 ZNF35 POLG2 LRRC75B GSTO2 H2BC5 FHIP2A XPO1 GPR180 AP2A2 POLR3D EML3 FBXO45 ATG14 NIPAL3 ZSCAN2 DNAH8 PRH2 ZNF274 TMEM129 NHERF2 RGS1 LRP5 ARMH3 WHR1 ZER1 AEBP1 PIM1 ZNF280C RHBDF1 FECH DIRAS1 SUFU HLA-DQA1 PRCC CD52 KIF20B ZNF320 R3HCC1L ETFDH HSPG2 RFTN1 GNB1L SELPLG ABHD13 IRAK2 STXBP4 BORA VPS53 ZNF681 AMPD2 ACP6 DGKD PPP1R16B IRF2 DOCK8 TRIO NPC2 PLXNB2 HMGB2 ICAM4 PLSCR1 TMEM185A PDK1 FANCG CSNK1G1 FUNDC1 WRAP53 CCRL2 ZNF570 HLA-DPB1 ATE1 CASP4 CCDC86 ATP6V0D1 SAMHD1 PRPF39 GPRIN3 NEMP2 DDTL BPNT1 SLC13A5 RNF25 TECPR2 FBXO27 SLC48A1 APOBEC3B CAPG RTCB RHBDF2 NPB ZNF506 MRTFA TGIF2-RAB5IF RBBP6 ARHGAP9 SKAP1 IL12A MREG BICRAL FAM110A MZB1 ADCK1 RASSF2 PRSS21 SELL KDM5C EIF5A CYP2E1 DNM1L BATF GTSF1 CABIN1 FAM149A C11orf68 CEP72 EPS8L2 INIP UTP3 LRRC37B TRDMT1 PACS1 PRC1 CACFD1 PBX2 CIDEB ACOT2 ARID1B ADA2 MBOAT7 DUSP7 DTX1 SMG6 ZSCAN9 ARL14EP RAPGEF1 ZNF267 KCNA2 SFT2D2 GRK2 ZBTB9 ADIPOR2 BORCS5 ARHGEF1 TUBG2 POLR1E CERS5 ZFP64 BBS9 HDAC7 FAM53C SPATA2L EPHA10 TRPM7 TIMP2 RBCK1 PHRF1 ZNF493 KLHDC9 CEP43 SLC60A2 MSRB1 C1orf53 USP50 DUS3L SLFN12L ZNF664 ZUP1 TAF2 ZBTB45 FUT4 SARS2 DDX19A XRRA1 LDAH MAGEF1 L3MBTL4 PANK4 PGAP2 BCAS1 ACRBP LAX1 DIP2C DNAH1 FAM78A MT1E NMI ABHD5 ZBTB14 EARS2 C19orf38 AGPAT5 ZBTB34 CHST11 ADISSP TENT2 TEPSIN AMPD3 SH2B1 LZTS2 ISYNA1 RNF146 ANKS6 CRACR2B LEMD2 INKA1 PIEZO1 WDR19 MED18 KDM6A ZNF875 ZFP82 MTIF2 FXN CPT2 CD79A SPRY1 DISP1 IQSEC2 MAPK14 KLHL17 PDP1 TMBIM1 WDR27 SAT1 MIPEP KLF12 PGF BYSL ICAM2 RRP12 ZBTB2 P2RY8 SNTB2 PARP10 SGSM3 IL1A MGLL PARS2 CNNM4 GKAP1 ZMAT5 ORAI2 CCDC102A GPR65 SNX25 IFT140 NCOA5 PPP2R2D TIRAP FBH1 IKBKB CD82 DIS3L OBSCN TSPAN32 DHRSX NUDT15 AMY2B IL15 MICAL1 SLC35F1 UVSSA CASP9 ERLN GM2A IDH3B PI4KA GCNT2 SLC35A2 METTL23 ACTMAP TRAF2 RWDD2A GLMP VWA5A ACTR3C FASTKD1 SLC9A9 FASTKD4 WWTR1 LMTK2 ATAT1 GPR55 TBC1D10C DNAJC7 SPMIP4 IRF5 STAT5B DENND4B ITGB2 MAP9 TXNIP TOP1 VANGL1 ISL2 TOR1B GPATCH2L TTC8 UBE3B RFX3 IL10RA CHAC1 YOD1 LRTOMT ZNF708 MYO9A FAM47E-STBD1 DOLK STOML1 JMJD7 CSAD MYOT NICN1 GPHN MXD4 ZBTB17 ZNF805 FAM219A IGHMBP2 DHRS13 NAGA CTBP1 OGFR ZNF836 LASP1 SRP19 VWA8 HDAC8 MOSPD2 ZNF571 DYRK1A ZNF12 RPS6KC1 ZNF574 HLA-DQB1 COL4A3 F12 HEATR5A MRPS30 CLPB MOGS RALGDS INSIG1 ANGPTL6 MT2A TRANK1 SCO1 ZNF778 NR2F6 SH3KBP1 B4GAT1 ZNF670 TAF4 ZCWPW2 PCNX3 LSP1 DPH5 C8orf58 SPCS1 ZDHHC20 HES1 MAP3K4 SCAND3 HLA-DRB1 CBX3 VPS9D1 PLAG1 GLI4 MTHFD2 ZNF141 RPP40 RIF1 BICD2 RNASEL C3orf52 ZNF335 LTC4S STK38 ANKMY2 ERMARD PYCARD KCNIP2 CSTB SLC25A20 DFFA CCNYL1 CHI3L2 LRRC42 ZNF57 MTMR14 INPP5E TRIM32 PIF1 MTMR8 GPR155 SNX8 CDC23 CDKL3 RMND5B USP49 METTL14 HIVEP2 MTMR12 TCN2 TMEM192 CCDC142 PXDC1 SNAP29 CHEK2 ZNF34 FBXW4 PINX1 CSTPP1 CENPM IFI27 IL15RA TNFRSF13B TRMU COG1 C1orf74 LRRC41 PDE4D ULK3 ADCY3 TIPIN B4GALT1 ZSCAN26 SRGAP2B SYNJ2 PRR36 ACP5 PNRC2 TP53BP1 TFPT IFITM1 SMYD5 IL23A KLHL42 C1QTNF6 MBIP CEP162 LZIC DPEP3 LPAR5 MAP3K19 MCMBP LARGE1 ACSS2 AVL9 TLR6 ASTE1 ANAPC10 ZNF600 CPTP ABCD1 GALT TRPV2 ELK4 OTUD6B QRICH2 PPARGC1B TMEM184A CNP ITGAL EID3 BRF2 ATXN7L1 SGPP1 GNG2 GALNS DELE1 ID1 HIPK1 ERGIC1 TAF5L ZNF808 IQCK SMG8 APLP1 SLC22A15 PIK3CG ZNF101 AGMAT FLNA ODAD3 ZNF559 RNF121 WWP2 CERS4 LIPT2 AP5S1 FUOM SLC16A1 AQR NARS2 DORIP1 COQ4 CD58 OTUD3 ISG20 S100Z NME3 TXNDC11 GLIPR1 ANKRD16 CEP68 UPF3B ACTR6 NLRP2 HDAC10 ADAT2 ARHGEF6 FAH SNRNP27 SLC9B2 NF1 NLN GPR137 TPST2 TMEM187 DUSP3 ZNF324 SLC49A4 UBE4B FGFRL1 MSRA REEP6 QSOX2 E2F3 KCTD6 PHF7 METAP2 APOL1 ARSK TCAIM LLGL2 OXCT2 XRCC4 RINL CA7 LCP1 UAP1L1 ESS2 DRC9 C2orf42 POPDC2 KLK1 NTHL1 PLD6 PDLIM1 CD81 APOBEC3H MAP2K3 DEGS2 FBXO44 KPNA5 DCLRE1A MRM3 G2E3 NOD2 GEMIN5 PRRT3 ABCF1 UNC13D ALDH6A1 ZBP1 SSX2IP H4C9 APOL3 SUV39H1 SLC9D1 MRPL39 RMND1 CDKN1C ETFB ZNF280B TATDN1 WDR6 NSD2 LIMA1 SLC44A2 PAN2 GPN2 DHX57 HELB POLR1B TPRA1 AFG2B ETS1 DAPP1 TUBGCP5 CEP41 CCDC163 MAP3K14 DDX52 CSTF2 ZNF345 KDM3A PANK2 ZHX1-C8orf76 HLA-DMA AUH RNF157 PARP12 SLC41A1 CBX6 ZNF174 MYH9 HIF1A GABPB1 PPIF FOLR2 OGDH RNF40 NEIL1 HIP1R EIPR1 ZNF347 GLDC MTHFSD PATL1 PDLIM2 A1BG ZNF3 VPS37C CPNE3 CRYZ AEN GEMIN4 BBS2 CIRSR EED JMJD8 ELOVL5 FAM171A1 SEPHS2 NDOR1 ECT2L LY6G5C CCDC106 MAPKAPK5 SLC7A6OS HDAC9 TGFBRAP1 RCE1 KIF3C TRIM25 TEX30 SLC25A37 MYO18A ILRUN IPO8 HDAC4 FOXRED1 PM20D2 DQX1 ZSCAN30 TAF1 TRRAP VARS2 CYTH1 LXN KAT8 LONRF1 SLC30A9 EFHD2 NUDT4B TERF2IP PLEKHG7 TRAF3IP3 SIMC1 SMG5 ARHGAP27 WDR5B TMEM97 TUBGCP4 TTI1 B3GLCT H2AC25 IL16 GPCPD1 ANKRD42 MAPKAP1 KLF8 NFKBIE SPIN3 C2orf68 BRD3 NCAPH2 CLK2 ZNF501 EIF1AX GREB1 TENT4A CNKSR1 DNAL1 MET HYKK CCNG2 APIP NAA40 PLEKHB1 NSD3 ZNF611 AREL1 ALKBH2 PDP2 TFCP2 TUT1 RECQL5 BCAS4 PCNX1 TMEM140 COX19 PRKCZ PDCD10 HDHD5 RHEBL1 HEMK2 TBC1D12 ZSCAN29 APOL2 BIVM-ERCC5 JSRP1 RAB39B DDIT3 SCRIB RAB8B DALRD3 RALGPS1 CTTN TERF2 YPEL1 E2F2 LRRC57 MPP1 HLCS RMDN3 ZNF100 ANKRA2 NIF3L1 NAGPA THAP6 YJU2B RNF144A MYLIP TRAF6 RELCH METTL6 DVL2 SUGP1 RAB2B SLCO3A1 BLM IKBKE ZNF44 SIRAL2 CASP8 PPM1A SCCPDH IFT38 AGTRAP MACF1 COMMD3-BMI1 RICTOR ZCCHC3 ZNF346 MICAL3 DSG3 FSCN1 WDR91 CSGALNACT2 RAP2A RNF103-CHMP3 ROGDI ACY3 ZNF821 ADGRE5 SMIM5 SNX4 ZSCAN25 UCK1 ACADVL COL4A4 PHLPP2 COX11 BLTP1 NBEAL2 CPAP BNIP3 GPT2 HYAL2 NLRC3 GEMIN6 TNPO2 NXPE3 SESN2 CDC37L1 TAB3 SRXN1 OGFOD2 TFEB MBD3 ZNF337 SHPK SLC25A45 DOCK2 SLC41A3 GSTM1 ACBD4 INPP1 UQCC4 GBP5 LCP2 SPIDR PSMG1 ZNF20 APOM CPT1A MANEAL RAD54L2 CATSPERE EXOC2 C20orf96 MYO1C TSEN54 HAUS6 C6orf136 SCYL1 ENPP6 DENND1A CASK EDC3 BRCC3 MT1F ZNF567 GPR107 CHMP4B POLR1G TPTE2 TAF6 RHOD C9orf72 TUBB2B RFC4 ZC3H10 IL21R CATSPER2 SHFL HOOK2 SRR ZKSCAN1 HSPBP1 PISD CLDN15 PARG RRN3 DNAJC18 DNAAF5 MBP XAF1 CNOT9 KRT18 TBC1D20 RASGRF1 XAB2 CCDC73 GALNT6 TEX14 NME1-NME2 OGFOD1 CDADC1 PRDM2 SATL1 HNRNPH2 MRPL28 KIF27 FXYD7 LRP8 PALD1 ISG15 NOS3 ANAPC2 PNPT1 FAM110B PTPRB BCL2L1 IKBKG POLR2J2 DTWD1 TRNAU1AP ABCF2 NPL NDUFAF5 CSRNP2 TTC21B AGK TIAM2 FAM216A CHST12 CCR10 CYGB MORN1 ARMC2 RPS6KA1 SHMT2 VCPKMT LRRC40 UBE2J1 ZNF605 ZEB1 ZNF317 TRIM65 RNF5 TBC1D25 PCSK1N LY6E UNC45A PALB2 SLC33A2 KCNJ13 CDC6 CENPT MEPCE RAB11FIP3 EEFSEC RIPOR2 GANC ZNF438 ZFYVE1 ZDHHC16 RNF185 TMEM179B CPLANE2 TRIM55 ZNF585A QTGAL HILPDA LGALS3 CR2 GEMIN8 PECR RIT1 CFD SMUG1 TOB1 NPHP4 PRMT7 BUD13 DPH1 THOC6 CORO7 HARS2 MATCAP2 SLC15A4 LAMTOR3 ARL13B GARNL3 YPEL2 TBC1D8 TFB1M N4BP2L2 SPECC1 MRPL44 CLTA CHTOP BTN1A1 FAAP100 SIDT2 ARHGAP30 FARS2 CCDC125 RBM41 SDK2 IL17RC ZNF763 GIGYF1 CAB39L RRAGC WDR12 TYROBP SLC24A1 CD37 TRIB3 NUDCD2 SGCB UCKL1 EZH1 BPHL ULK4 PTGR3 BTBD2 PDRG1 SH3TC1 FAM8A1 TRMO ZMYM1 HYCC2 LRRC14 MNS1 RBM10 H3C6 SPTSSA CPT1B POLR3G TMEM106A URB1 TACC1 RUNDC1 CRKL CCNJ GPX1 DCAF11 KLF7 ZNF526 ZNF181 FBXO10 TNFSF12 AIF1L RBKS ABCA7 SLC5A3 TPTEP2-CSNK1E S1PR4 PPT2 CDK16 TMEM63A RPL36A-HNRNPH2 TMEM135 KIFC2 CD74 PGLYRP2 ZNF10 SNTB1 HMBOX1 BRMS1 RAD23B GFOD1 TIMM44 C19orf44 ZNF286A LDLR SPAG16 HLA-DPA1 DDAH2 CNNM3 INSIG2 SH3BGR SSB CSNK2A2 LPAR2 ZNF626 PHF10 PLPP2 CNTN4 RNF8 VPS37A RBM19 SAMD9L ZNF296 PPP2CB NF2 SLC27A5 NCAPG2 IFIT5 KLHDC3 ZNF566 H4C11 INVS FZD2 EAF2 BLOC1S5 CBLB MED8 EHD1 RNF216 PIP5K1C INPP5D CLEC2B BMP8A CCDC121 EXTL2 ARHGEF7 MCCC1 FBXO32 MYBL2 CSNK1E IGFBP6 SEMA4D IFI30 GOSR1 WASHC2C CCDC50 FAS SEMA4B CABLES1 ACOT13 COA7 DDX28 C12orf75 WNK1 FTSJ3 CHD2 NUDT6 DMXL2 ELMO1 ERV3-1 DNAAF10 KIF22 LZTFL1 CRIP1 FCSK EFCAB13 STX16 PCBD2 ZNF227 SMOC1 ATXN7L2 PAK1IP1 TRMT6 ADA RRP1 ATP6V1E2 DUSP2 NRBF2 CCNT1 OSGIN2 IFT80 DDX41 STAMBP RGP1 TRPM2 NBPF3 TTN JMJD7-PLA2G4B FKTN MED16 EFCAB7 ITGB7 MT1X DNAJC2 IL12RB1 CTNS SACS SCARB1 RCL1 RAD51B S100A13 PORCN FGL2 MSC GGA3 DVL1 H2AX BAK1 B4GALT5 NDST2 RETREG3 SLC38A4 ZNF799 NOPCHAP1 EPOR EFCAB11 INO80 UPRT LEMD3 HAUS7 PRKAR1B ZNF585B FLII SKAP2 LONP1 TBC1D19 WDR53 ODF2 NSMAF RTP4 NAE1 MED24 CD68 TRIM59 TMEM52 TARBP1 CEP19 CMC1 SLC43A2 ANKIB1 APOOL HSDL1 TRIT1 FMNL3 ZBTB21 ANO9 KLHL7 CLP1 PPP2R1B AHCYL2 ABHD4 PRELID3A MRTFB RAD51D SNX20 BRF1 SLC9A8 CYB5D1 TMCC3 C1RL CCL25 OPTN MAD2L1BP CEP70 DCP2 N4BP3 HSD11B1L SLC61A1 COG8 RFNG IL18R1 NOTCH1 CD19 IQGAP1 ZC3H3 FZD7 PRH1 MORN4 RRP9 GLRX PI4K2A EXOSC7 ERLIN1 TPCN2 CPSF1 APOBEC3C UBA7 KLF10 RRAGB HACD4 C3orf80 GSK3B LIMS2 DIAPH1 BLK SQLE GLOD4 SHQ1 ZC3H18 CD44 NAPEPLD KDF1 DDX51 QNG1 DTYMK TRIM14 ZNF184 SCNN1B PASK MEST SLC4A5 ZNF70 SMPD1 HLA-DRA CHAF1A PRKAA1 NFKB2 NRL ANKLE2 ITPR3 PRORP AIMP1 CUL7 SLX4IP H2AC8 PCTP XYLT2 VPS52 ABHD16B MIGA2 RGL3 NADK2 MICB UTP15 KAT5 NPRL3 ABCB8 SELENOS OGT NUDT7 USP54 FBXO42 MYO1D TNIP1 PHF19 PARP6 PLAUR ERCC5 PIGW MPHOSPH8 ZNF154 ZNF195 RHBDD3 PRKAB2 MGAT4B FBXO5 ANAPC4 SOWAHD CP TSPAN33 KPNA6 AMIGO2 CBR1 HIRIP3 AFG3L2 FAM120C AKAP17A NCF1 MRS2 MYEF2 NCOR1 TOM1 DGKA TSG101 NHERF1 STARD4 SYNE1 ZNF451 INO80D SNX15 GIT1 GDAP1 KCTD10 EEIG1 S100PBP SPIN1 CCDC93 GPM6B GTPBP3 RHOF SAMD9 BAG2 FAM234A ZNF414 ATL1 SERPINB9 SPATS2 KCND1 COQ6 MTHFD1L SIDT1 SRPK1 PAPLN LIG4 MYO1G ARPIN-AP3S2 ETAA1 DENND2C LGALS1 SLC35B2 HACL2 ENTPD6 NET1 SLC7A5 REXO4 PALM2AKAP2 CUX1 CCDC191 RGL2 MID2 KISS1R CREBZF MTRR PPP4R1 TCEANC2 CIC WDR26 GPR15 PEA15 TYW1B C17orf75 TLK2 TYK2 CORT TYW5 SH3GLB2 SLC30A6 RORA ZNF544 SHCBP1 IFT88 ZNF558 EIF4ENIF1 CRTC3 BASP1 LRR1 GNB4 TMED8 SYK UBXN7 NFATC2 CCDC51 BIN1 RNASE6 TP53I3 FOXRED2 WNT6 AIMP2 PLRG1 CENPO METTL4 CBX4 MPZL3 MCAM PGGT1B ZNF746 DESI1 OSBPL3 FCMR ATP23 NFS1 PLTP YWHAG TMEM102 MYBBP1A CEP295 CHD8 YAE1 EBF1 IQCE FBXL8 ENO3 RFX5 APPL2 PRMT6 KLHDC7B CAPN10 FGD2 TRIM47 SIRPA MYL4 CPLANE1 POLR2J3 TSPAN17 TEX261 NUDT18 TIAL1 CASP7 CNTROB USP28 NDUFAF2 KYAT3 TRAPPC8 NOP2 TSTD2 BRMS1L POT1 ZNF816 KIAA0825 NSUN5 SYNRG AKNA POLD2 GSTT1 MIS18A SHLD1 ANKRD12 HLA-DQA2 USP30 NINJ2 CRYZL1 GGCT ARHGAP15 ZNF680 ISOC2 PRR4 LRIF1 KIF21B ATP6V0A1 KLHL15 DTWD2 TRAPPC12 WAS ZDHHC14 FAM156A HPS3 ATR ZBED1 SLC37A4 FCER2 TNFAIP2 ZNF253 ZNF383
Column: jciinsight-7-151482-s134.xlsx-Table_S6-Unnamed_19
Caption: Supplemental tables 1-11

Genes (954): IGFBP6 KCNAB2 MICAL1 APOBEC3A_B TOX2 GEMIN5 BCL2L1 PIAS3 PLEKHA1 ZSCAN30 PLXNB2 HSPBP1 LBHD1 ADARB1 CLIC3 CORT CD27 ACADS SGCB TTLL12 BIVM MTMR8 GALE MTERF4 CASD1 UNC13D HDAC10 FBXO27 FOXP4 PLAG1 RRP1 ZNF35 KIFC2 NPEPPS ZNF559 KLHDC9 ZC3H3 AP1B1 EPHA10 COL9A2 KIF3C NCAPG2 RAB43 ALDH7A1 DNAL4 TBC1D10A APOBEC3A PITPNM2 KMO NOS3 SH2B1 BORCS5 PGAM2 MATCAP2 SELL HSH2D ZNF649 CENPQ GSTT1 MBNL2 DDR1 NCF4 CPAMD8 SLC2A3 RAP2A STPG1 CLEC11A GK5 POLR2J3 SLC13A5 ZNF142 FARS2 KDM8 REM2 H2AB3 CIBAR2 TMF1 SPRING1 ZC3H10 ICOSLG C19orf38 TLR10 ACOT2 TP73 LRCH1 NUFIP1 PLAUR STOML1 VCPKMT DEGS2 FGL2 TMTC4 ERLN ESS2 CABLES1 CRYZ SGTB STXBP4 DHX8 CLK2 ZNF70 BIVM-ERCC5 PAX5 SLFN12 ITPRIPL2 HLA-DQB2 SNX10 TMEM102 ZNF362 TNFAIP2 GDPD5 CYB5R2 ANKRD54 PLEKHA4 ZNF432 CHUK CDADC1 FBXO6 PPARGC1B CD81 MBD3 MSC ZNF346 PRRT3 CYP27B1 PPARA C19orf44 CUBN NXPE3 FAS AGK SOWAHD MKS1 TSPAN33 GPRIN3 RIPOR2 TMEM184A SGPL1 NLRP2 N4BP3 DCAF13 SLC10A7 TRMT2A SAXO6 TSEN54 KCNMA1 RASGEF1A BCAS1 ZNF595 PRIM1 POLR1G PYCARD TMEM67 METTL4 SIMC1 CAPZA1 TMEM129 TCEAL2 AK9 FAM110A ZBTB14 SLC41A1 PHF10 SQLE KLK1 DDTL ZHX1-C8orf76 PORCN CDK5RAP2 MYO1E ERAP2 CDK18 TPST1 PHETA2 ZNF382 RAB40B RPP40 TPST2 CD37 ST3GAL1 ULK4 SRC APOBEC3C DNAI4 NOX1 N4BP2L2 NICN1 CASP9 FADD JADE3 LRRFIP1 EEF1AKMT1 ELMOD3 SRR DYNLL2 NPB GPLD1 ALDH5A1 ENO3 OAF SLAMF6 CASTOR1 MAP4K4 RIMKLB MGAT4B TBC1D9 RARS2 TJP3 ABHD16B TXNDC11 EID3 TRAF3IP3 ARMC2 SPCS1 TNFRSF13B SYNGR1 HLA-DQA2 LDAH DENND4B TFDP1 QNG1 CLPB SLC14A2 ZNF563 SATL1 RAB22A TGIF2-RAB5IF CSTB S100Z DPH1 ALDH8A1 BSPRY SNX8 ST3GAL2 SCNN1B VPREB3 POGLUT1 TRIM32 SLC27A5 PLIN2 HLA-DPA1 MREG B4GALT1 ZBED1 KIF16B AKNA NEIL1 TUBB2B H2BC26 DDAH2 FNBP1 ZNF43 DAPP1 IFNAR2 PRKCD EXOC3L4 ITGAM ZNF786 ZNF501 ABCG2 CFAP70 MYH3 CCND2 BLOC1S5 GCNT2 ZMYND19 ABCD1 RPH3AL RRAGC EIF5A KISS1R PRKAR1B DNAAF5 ITGB2 HLA-DQB1 CAV1 SHCBP1 PHLPP2 FZD2 NEDD9 ZNF566 VWA7 ZBTB17 SP140 GEMIN6 LCP1 GNB1L ATAT1 ABR CD19 VWA5A TMEM237 PHKA1 CD82 GPT2 SLC25A37 STX1A CXorf38 CRYBB1 ADISSP AFMID CSNK1E D2HGDH HLA-DQA1 NR3C2 FSCN1 RHBDL1 SNX15 NLRP7 HIBCH RRN3 CPLANE2 WRAP53 SGPP2 NPC2 NCAPH2 GGT1 AP4E1 PACSIN3 CAB39L ATP6V0D1 SNX16 CTTN USP49 ZNF681 USP45 KIAA1549 SLC4A7 CASP3 AGMAT TLK2 KLF8 NCF2 TLR6 NLRC3 LIMS2 RGL3 HRK TAF1B EXOSC10 OSBPL3 GPER1 SLCO4A1 CUL7 STON1 KCND1 POLR1B PLXNA3 CCZ1B WDR91 TFIP11 MLYCD LPAR2 GTPBP3 TIAM2 NFATC1 AHCYL2 IGLL5 BHLHE40 CFLAR GRINA SMPD3 SCAND3 FHIT PALD1 ZNF182 DHRS11 PIF1 ZSCAN26 ZNF383 UBE2T CD38 MINPP1 HSP90B1 SOCS6 HEMK2 VAPB SDC3 TMEM106A PPP1R14A STAMBPL1 CD74 ZNF286A ITGB1 CBLB ORAI1 GLB1L BLM PDLIM1 PISD RMND1 ZNF281 ZNF100 PRR5-ARHGAP8 DDX28 CD52 RTN2 CHEK2 TROAP SACS TRPM2 RNASEL NAGPA CCDC28B CENPO DDX51 CENPM TIMP2 SLC9B1 RNF19B SPIN1 KIF21B IQCK NAE1 ADTRP NCKIPSD OSBPL10 BAIAP3 BBS2 IRAK2 NCOR1 KLHL5 IL2RG RLN2 SLC46A1 PEA15 ZP3 CD9 DTX1 PLEKHG7 ODAD3 MYO1D USP21 KLHL14 ADAP2 TMEM54 PTPN22 KIF27 FBXW8 CLN8 CDS2 KCNMB3 FAM89A SLC27A1 ZNF555 CNTROB DVL1 MS4A1 APLP1 CCNJ ZNF708 HESX1 H4C9 PLEKHF2 CCL25 EBF1 TNFRSF13C ELFN2 NOD2 ARHGEF40 GPATCH2 PLTP VPS52 CYP3A43 IL21R HEATR5A KCTD17 CDKL3 LIMD2 ANKRD16 ZFAT NIPSNAP1 MAGEF1 KLK8 CELSR1 CFD BIRC3 TACC3 AP2A2 IFT140 ZNF253 RPE NRBF2 ZNF605 RAB2B GPM6B PARP10 INKA1 NAA40 ZDBF2 SMIM1 CTSH EFNA1 QRICH2 MPZL3 CSGALNACT2 WWTR1 CD160 COL18A1 PDE6B ASAP3 EFHD2 TTC9 TCEANC2 LRP5 TMEM131L XPO4 FCSK ICAM2 ISYNA1 BORCS6 TPCN2 PARVG SPOCK2 FOLR2 EVC2 CAMK2N1 GPAT4 FAM234A ZNF701 ARHGAP15 CR2 MNT JHY POLR3G NSMCE4A MTBP TMEM135 LTK SKI RHBDF1 NUDT7 HLA-DRB5 GPCPD1 ALDH1B1 TMEM231 TAF5L KLHDC10 IL23A TARBP1 RGS13 OMA1 CCDC18 CCDC117 RNF146 VPS37C P2RX5 CIRSR SLC35B4 ZNF174 SPIN3 TRANK1 HOXB7 ZBTB45 MBP MICU2 SEMA6A SLC35E4 CD79A YPEL2 DMKN SHPK MOB3B TCF4 CPAP ADCY3 ZDHHC13 S1PR4 LONRF1 DRC9 TNFSF12 GALNT6 OAT CNEP1R1 IMPA1 PLA2G15 LGI4 TNNC2 ZBTB2 APOBEC3H SLC5A3 TIGIT C12orf75 EED PGF REEP6 ZNF12 ADA2 TMEM156 SPATA2L MYRFL GRB14 FBH1 CHCHD6 SDK2 TCF7 DIP2A CCNYL1 KDF1 RRAS2 TOMM22 SMIM5 SPRN ZNF181 ZNF20 PRCP RAD51D HELB SLC44A2 RNF5 ZBTB9 PTPRC CPLANE1 LRRC45 AKIP1 PHACTR3 ZNF585B PRR5 PDK2 STAT5B PDLIM2 MORN4 DCLRE1B TRPM4 C3orf80 TNPO2 DENND6B TEX30 GPR55 ITPK1 ITM2C DUSP19 CROCC TTC39A BAK1 AUH BLNK MIB2 ARX MIPEP WNT6 SNN ABHD2 FKBP1B SNAI3 FCMR ZNF438 TRIO ZNF441 SESTD1 LAMA5 DERL3 INMT ATF7IP2 OSCP1 CYB5D1 BPHL ATP6V0D2 RHEX ABCC4 ROGDI KCNN4 CSNK1G1 SIRPA COCH SRM WDSUB1 SNX9 MPHOSPH8 SH2B2 TCEANC PASK TSNARE1 POLR1A CA11 XCR1 ZSCAN9 SLFN12L QTGAL NHERF1 ZNF706 PODXL2 C3orf52 IL1A BMAL1 PRKAB2 ETAA1 ZNF821 FECH ACY3 SPRYD7 ADAM28 NCAPD2 LAPTM5 INKA2 CATSPER2 ZNF16 HSD17B12 FBXO10 SLC25A1 USP32 WDR4 CNKSR1 HLA-DRB1 MID2 NOPCHAP1 AACS SMPDL3B DNAJC6 RHPN2 C1QTNF6 RFTN1 PCDHGA8 ZGLP1 ITGB4 LRRC8E HLA-DMA ZNF266 ALG1L2 NDC80 PLOD1 PLPP3 CTSS LOX MARK1 IFT27 SWAP70 SYK NPEPL1 ACADVL MAP7 MYO1G CXCR4 GM2A ARHGAP30 ETS1 GSE1 IL12A ZSWIM8 ELMO2 NUAK2 PLPP2 GSTO2 CPTP XKR6 EML5 TPCN1 KCNIP2 APOBEC3B NAT1 GCSAM ZNRF1 POLM SLC9D1 NEK11 DISP1 LRRC75B E2F6 PCSK1N RASSF2 BEND3 OR5T3 ATAD3C ZNF860 MED26 SCARB1 GPR65 INPP5E APBB1 DCLRE1A ZFP64 RAD51B SNX20 NICOL1 HYAL2 CCDC22 SLC22A15 PRELID3A SLC25A15 SEH1L POLD1 MCAM CRB3 HYKK HERPUD1 CHST12 CHML SARS2 MTA3 ARL4C ZBTB49 ZSCAN2 ZNF675 LMBR1 ZSCAN12 ZNF57 CIDEB SLC33A2 EPS8L2 TXNIP IKBKE SUFU TMBIM1 LRRC42 GPR15 SUV39H1 SEC61A2 SPINT2 HK1 PPFIBP2 GLIPR1 ANKEF1 ANO9 TYROBP SIRAL2 MEST TMEM131 POLR2J2 NOTCH1 CEP72 ZDHHC20 OSR2 GPR183 CDK8 GNGT2 SH3TC1 ZNF571 BASP1 NAIF1 PARP4 TTC33 GFOD1 NUDT17 APOL3 IL18R1 LIPT2 ZNF670 SLC9A8 NFKB2 COG8 PRORP AIF1L ANAPC10 DQX1 RDH10 TTC28 ZNF570 NBPF3 ZNF850 RAB11FIP3 PEDS1 ACRBP C11orf21 FKTN NEDD1 FAM53C ANGPT2 EMG1 COTL1 CYTH1 TRIOBP EIPR1 GDAP1 CLDN3 LRRC37A3 KCTD10 LMBRD1 CA7 NCKAP1 PMAIP1 PRH1 NPHP4 ANKS1B ECT2L FCER2 TNFAIP1 GPSM3 OXCT2 TNNI2 OPN3 ZMAT5 CPT1B PRDM15 FAM220A TANK RASGRP3 DCAF17 SCNN1D EEF1AKMT2 UGT2A3 C8orf58 OSBPL1A SLC1A2 DNAH8 L3MBTL4 POFUT3 CST6 PLA2G2D ISL2 ZSWIM3 FCHSD1 RFX5 CEP295NL BTN1A1 LPAR5 ZBTB48 HCST CDAN1 TRIT1 DPEP3 SFT2D2 TFPT OGFR KLHDC1 LGMN AEBP1 KRT18 CCRL2 TRA2A GSTCD HSBP1 MROH9 ABHD13 FCGR2C DMXL2 JSRP1 RASA4 PDP2 KATNBL1 C1orf74 EIF4EBP2 ZNF778 KIAA0825 USP12 ZNF567 CYGB INPP5D METRN ABHD15 RNASE6 PLEKHO1 SLC60A2 NSUN3 ZNF691 PLD6 FAM110B CAMSAP3 TUBB4A DFFB PPP2R1B ACP5 PLSCR3 JAKMIP1 CNTN4
Column: jciinsight-7-151482-s134.xlsx-Table_S6-Unnamed_22
Caption: Supplemental tables 1-11

Genes (540): RPS12 SLCO3A1 ZFP36L1 TMEM116 ZNRF1 LYRM9 MSANTD2 CTNND1 LRP6 EDNRB CATSPERG MAP2K6 ZNF605 OBP2A USP6 RRAGD NEK1 STXBP1 CYRIA CFB C10orf95 GAS2 MYBL1 CNNM2 TXN IL15 HIF1AN ZMAT1 HLA-B ZNF428 ZNF101 RFESD PLAGL1 CERT1 NUP35 CPEB4 SMIM19 SLC19A2 EFNA5 PTGDR SORT1 PKD1 POLR1E UACA CDC14C SLC16A7 FAM221B C1orf21 GBP5 ATPSCKMT GEMIN6 MMGT1 RGS20 POU6F1 ZSCAN29 HLA-C MYO1B ITGA3 KLF16 RPLP1 ANKRD44 SVBP SULF2 RBP1 ENO3 FKBP5 HSF2 PLTP CRY1 C5orf63 NUDT17 ARHGAP10 SPACA9 MIGA2 STAT4 PDLIM7 PTPRZ1 LIN9 CTNS CAPN3 SAMD4B CST3 SULF1 SERPINI1 TNFRSF19 SLC6A16 COXFA4 EXOSC2 TTC8 MC4R LENG9 TPRA1 DNAJB5 DMKN LRRN2 RAPGEF5 ARRDC4 FBL ACOXL SLA SPART ACER2 DNAJC5 ZNF248 SPDYE6 LRWD1 LTB4R KIF6 ELMO2 TMSB15A GOLGA8S BRI3 PNPLA4 ME1 HBD CD274 MINDY1 ANKMY2 TRIM35 TMEM126A AP2B1 CCSER1 RBFOX2 SMIM11 ACSL3 TUSC1 CERKL CYBB TMEM176B ZNF599 CPQ EFEMP1 CTNNA1 TMEM161A PPP1R3F FKBP7 HLA-F LRMDA STING1 RPS14 WFDC2 CPVL CFI PCDHB2 DHRS9 MAGOHB LSAMP ZCCHC14 PTTG1IP TBC1D13 POLR3B ID3 SUPT3H TMEM168 FBXW11 TMEM63C HBB ZNF782 BCAT1 ANKS6 WDR91 CCDC14 MYBPC2 ADAM9 RASSF6 VKORC1L1 NLN FBXO22 ZBED11 COX7C E2F7 SPECC1 LONP1 CRYZL1 RND3 WDR11 SLAIN1 RANBP9 RBMS1 CERS6 AKT1S1 NIPSNAP3A NEB ANKRD33B DEPTOR KATNB1 YBEY HAUS3 GBA3 TMC4 RPL28 AJAP1 C1QB DAAM1 EXTL2 PLBD1 SLC25A29 ITGAV VNN2 PRKAB2 UQCC5 SPACA6 ELOVL4 SBNO2 ALDOC SLC9A6 CASP1 SLC26A6 NDUFB2 GIN1 MGST1 DKK1 CPOX DDRGK1 YJU2 LEPR PRR15 FBXL17 CETN3 CD2AP SLC6A9 GNE MZF1 PEX6 MET ETV1 FBXO45 ID2 DAB2 FMN1 PXYLP1 HOXA5 MAPK14 TBC1D2B GOLM1 FAM135A NUDT13 PHTF2 CNTN5 NAGLU DCP1B HOXB2 GK PLCB4 PTCHD4 LIN7C C1R ATXN2 ERVMER34-1 MGST2 MALSU1 R3HDM2 DCC RAB11FIP5 KCTD7 WDR25 MOCOS FERMT2 POU2AF3 PCDHGA8 SLC40A1 CD163L1 ZNF737 EFCAB11 LIMA1 RFXAP AAMDC PDZRN4 P3H2 KANK1 ARFGEF3 PLS1 NID2 JADE2 RIMS2 CALCRL ACTR8 CCL4L1 ICE1 CLIC2 RAPGEF4 DOK5 RTL8A B2M DSG2 NFIA SMAD1 FCRLB CHCHD4 BEX3 BARD1 ZKSCAN5 JDP2 PKP2 ANXA2R ARMCX1 WNT5A ALOX5 USP22 ZNF165 KCTD3 RBMS2 NCAM1 HCK FAM229B SPATA24 SPRYD4 GSPT2 ZNF497 HABP4 GPR162 GBP1 GPX3 MAPKBP1 ZNF749 RNF169 LAMP5 UBA52 RPS23 MOCS1 MED18 ZC3H6 ZFYVE16 HAPSTR1 ABHD11 CLYBL TMEM45A WDR19 TRIM56 TTLL7 G6PD FAM169A COG4 FAM133A DMTN FAM133B RAB13 MKNK2 MUC1 TMEM220 TBC1D5 HOOK1 NSRP1 CXXC4 ASH2L GSTM3 NNT DOCK4 MINDY2 SELENOP DHX33 CAV2 SOWAHC ZC3H12C SYT1 SRD5A3 TMEM255B ARL6 PPIC IFI6 AMT NEK11 RUNDC1 LGR4 HPSE MROH6 ZNF212 TOR2A ABITRAM AASS ANGPT2 PRXL2A USF2 IL6ST MYEF2 FKBP9 POMT2 ATF3 LRRC8B PLXNC1 HIVEP3 PNPO MYRIP FRAS1 LRRC23 SCN3A CTNNA3 RTL8C USP31 B3GALNT1 TSPAN13 PRKACG HEY2 PAEP NDUFA8 RPL36 ZEB1 FCRLA LRRC58 TMEM245 DOCK3 EIF1AD CLP1 CDCA4 HMGN5 TENM3 C2 DHCR7 SGCB MLLT6 PLCG1 CCN2 MAPDA SPP1 KPTN CHRNA5 ZNF75A ST3GAL6 UQCRQ SFI1 GBP2 RAB3D PCGF6 RND2 CYP2J2 MKX ROR2 ATP10B POT1 PDSS1 TWSG1 DIPK2A ARHGEF11 SLC35D2 PRDM5 MTERF1 GYS1 IFI27 RHOC FHIP1B CFAP96 HEATR6 CAPN5 IL13RA1 MTURN LY75 CNN2 PHYH PPARGC1A STXBP6 MEF2B BBS9 CCDC144A SCD ELOVL7 RRAGA MARS2 ZNF771 ZNF445 PNRC2 TAFA5 TEX261 C12orf57 CCDC34 PAIP2B PHACTR2 VNN1 GTF2F2 BTBD3 FKBP4 NRTN CALML4 LIG3 CHCHD10 ARMCX2 MSLN GADD45A MX2 NUDT12 GNB3 MUC20 CEP120 CISD1 ELOB SERPING1 OVOL3 ESRRG SFMBT2 JARID2 PPP1R17 KPNA5 BBS7 INPP5F RPS6 EFCAB7 KIT BORCS8-MEF2B ZC4H2 HSPA2 MAGI2 SHROOM1 NEMP2 ZC2HC1B USP51 DMWD CEP85L RAB33A TRMT5 NDNF UBE2E2 FOXP2 DST ITPRIP OCRL MLLT11 CLGN ID1 SCN9A XRRA1 MFAP3L CLDN14 KCNIP4 SGCE SIAE FKBP2 UCHL1 DUSP26 WWC2 BUB1 RPL37 RNF121 HGF MUC3A VWA5A TSPAN12 PTP4A3 AGAP3 QTRT2 TRIM45 TJP1
Column: jciinsight-7-151482-s134.xlsx-Table_S7-Unnamed_3
Caption: Supplemental tables 1-11

Genes (689): TMEM255B CD81 MAP4K5 S100A13 ZNF3 FBXO32 SLA LRMDA TAF6 DRAM1 MAN2A2 MELK RPL39L MAK16 TRIM39-RPP21 LY6G5C TMEM184B RNF32 NDUFAF5 CKAP2L RANBP9 CHRNA5 HENMT1 CNOT4 GOLGA1 KRTDAP ANKMY2 SGCE CPVL SUPT3H BIN1 KLHL15 RHEBL1 CAPG MROH6 DAB2 BOD1 C1R PMS1 GPR183 SLC6A9 CDKN1C ANKHD1 PIM1 JCHAIN ARRDC3 RNF121 STX16 AASS GTF2H4 DHRSX GLIPR2 ELOVL7 NFIA TMEM97 ZDHHC4 NOTCH1 NCDN WDR6 MTMR12 EML2 PTTG1 SPACA9 RBKS MGLL MIS18A IFI6 POT1 PRPSAP2 POU2AF3 TEX261 NEK1 ETV7 CEP295 SPATA20 ARHGAP26 NUDT16 ZNF92 GPAM MRM3 NAGLU MAGI2 SPRYD4 ERV3-1 ATP5IF1 CCHCR1 NSD2 PIGN BAK1 DMAC2L NDC80 NRTN CCND2 SPDYE5 MCM6 TAP2 SLC60A1 LDLR MERTK PRKACG PPM1A TDRD1 VNN1 SPON2 AREG HPSE PSMG1 HDGFL2 TRIM35 BNIP3 LUZP1 MET ABCB1 IFI27L2 KPNA5 ZNF75D MAGOHB DET1 CTSH EFNA5 RAB8B MRNIP RPS6KA1 ARFGAP1 DDIT4 NAGA RPS8 APOL1 CPT2 TFDP1 LIN9 DAAM1 ZC4H2 TAF1C IRF7 SFMBT2 RCN3 PFN4 DRC9 ZNF181 GK MOCS1 FBXO45 GADD45A DSG2 HMGCR DELE1 AKAP17A RND2 DNAJB5 CTC1 CPOX LRCH3 MAPKBP1 FAM107B PDSS1 SHROOM1 GLDC DPH5 MEF2B PDLIM7 MXD1 ARMCX2 FANCG GANC HIP1 KIAA0825 LRRC23 BCAT1 DGCR6L KNSTRN CFAP96 DCUN1D3 CYP2J2 MYRIP OSBPL3 BICD2 MAPK14 AMIGO2 CCN2 CHAC1 TAF1B CNP LNP1 PTCHD4 HSD17B1 OCRL WDR26 FKBP7 IFI27 VNN2 NLRP2 USP31 CIMAP1B SLC9A6 CEP70 TLE3 ZNF599 BLTP3B CDCA4 YWHAG MUC3A LRRC26 CD163L1 WFDC2 COX7C LYRM9 WHAMM MDN1 MBOAT7 NUDT17 ZNF345 CATSPERG EFCAB11 ZNF782 SPACA6 PTEN KCNJ13 ATXN7L3B CPTP OVOL3 NDUFA8 ZNF165 AGAP3 TBC1D2B TMC4 C5orf63 ABHD11 SLC25A29 SLCO3A1 ARHGAP10 FECH GGCT CDC14C MUC20 C16orf86 RFC5 ATPSCKMT SGCB SLC37A1 POLR2D WNT5A SERPINI1 MSLN FRAS1 PHACTR2 PRKAB2 DMTN MOCOS NSUN3 ZNRF1 HMGB3 ACAD8 RASSF6 C1RL PLTP ING2 HARBI1 RPL23 TTN PXYLP1 NADK2 SAC3D1 HERC2 SAMHD1 IFT80 ZC2HC1B AKT2 HBB BICD1 UBL5 ENGASE SPECC1 METAP2 EPHX2 IL13RA1 COG4 APOL2 FOXRED2 SLC9D1 LRRC58 FBXO30 CPB1 MTERF1 HOXA5 FUNDC1 RAPGEF4 MUC1 MAGEC1 GNB3 CCDC14 PCDHB2 FAM135A TENT4A ERVMER34-1 CNNM2 HMGN5 ERRFI1 USP6 RGP1 TMEM126A MYADM PELP1 GEMIN6 CLP1 USP51 SEPHS2 DGKA CHEK1 ODAD3 HSPA2 WWC2 NUDT12 ACER2 YBEY CD274 DENND1C RAB11FIP5 IKBKB ICE1 DCC GLRX SLC49A4 TMEM116 H2BC5 KLHL14 WDR19 RAD23B DHX33 PAIP2B FERMT2 CASKIN1 CCDC125 FOXP2 SP110 DOK5 FAM167A MRPL22 ZKSCAN5 CCT6B MGST2 UBALD2 TSPAN12 TUBB6 ATP10B LY6E PNPO MIGA2 ZNF800 RPS24 GPR52 GMPR2 AP2B1 NID2 CCDC88C FKBP9 ZNF101 C20orf96 FGL2 ENTPD7 ZSCAN29 TMLHE TOP3A MGST1 PER1 ENO3 TENM3 FBXL17 WDR83 TRIB3 FAM221B CCDC34 FAM133A REXO4 PPP1R17 RFESD KIF22 CLGN KCTD7 RAB33A MILR1 SCD CCDC51 GTSF1 PEX6 VOPP1 PRDM2 IL15 MTURN ZBED11 TPTE2 H1-2 GOLM1 DENND4B GCN1 LRRN3 SULF1 DHCR7 TRIM45 JARID2 A1BG ZFP36L1 CTNS MINDY1 ENTPD1 BUB1 ACP2 SMG8 TNFRSF12A ANKRD44 METTL2A ASPM OGFOD2 AMACR MCCC1 ME1 INTS6L IFI30 SHROOM4 SEMA4B PPIC ZNF226 IQGAP2 DNAL4 GBP5 TIMM13 SLAIN1 TMEM161B STXBP6 FBXO22 STX3 SGK1 FAM47E-STBD1 TPRA1 CTNNAL1 GPX3 MARS2 CAPN5 MSRA ATXN2 AAMDC POLR1E ZNF280C ERVV-1 OTP NR1D1 JSRP1 CFI C1QB PLS1 TMEM140 ZBTB21 RUNX2 ARL6 ZNF428 SPTSSA RBMS2 URGCP PCDHGA8 QTRT2 GBP2 MAN2B2 NEK11 MYBPC2 P3H2 SVOPL QSOX2 GRPEL2 SLC7A6 VKORC1L1 NDUFAF2 ILRUN ARSB H2AC18 COCH AEN HAUS3 RHOC THTPA IL5RA MCAM RNF38 LRP6 PLCB4 UBA7 ANGPT2 ASH2L TRMT5 ZER1 DOCK4 MAP2K6 SMIM1 HCK COQ7 HOXB2 ASTE1 PKP2 AMN1 KHDC1 ARRDC4 PTPRZ1 CCL4L1 CLEC2B GIN1 SLC7A5 SLC19A2 LRRC37A2 TMEM186 LIMA1 CERT1 GBP1 MSANTD2 C2 LEPR BRI3 MINDY2 NDUFB2 DDX41 NEMP2 ANO8 CFB LONP1 NLN SH3GL1 DMKN FAM219A GATM PPP1R3F AHCYL2 MELTF PCNX1 GPR107 CTNND1 PRPF19 ARMCX1 TMSB15A SPP1 GPR162 CPLANE1 NBPF6 WDR91 MSRB1 WDR5 ULK3 MBOAT1 BICRAL GM2A BCAM ZEB1 PKIG SLFN12 EFEMP1 FAM169A SERPING1 COL1A2 ZNF497 MYEF2 CD44 RASSF2 SAT1 TOR2A HSF2BP TMEM63C PLAUR SIRAL1 BBS9 GOLGA8S ZFYVE16 TMEM176B C4B_2 AK1 HLA-DMA SLC16A14 ELK4 BLMH PLBD1 ZC2HC1A APOM SNX22 FCHSD1 ZNF212 AIMP2 ID1 LTC4S CCR10 LIG3 ZNF75A DOLK SBSPON SCAF1 SLC35D2 TTC8 PTPN22 MBIP GPR15 HEATR6 ALDH6A1 TRIO CCNE2 ZNF585B HGF RPL24 CERCAM VWA5A RNF8 C4B CLASRP ZCCHC3 SRPK1 CYB561A3 RBM33 ZNF605 SPARC HIPK1 MKI67 TBC1D5 ID3 KDM4A HBD CERS6 TBC1D13 CCDC88A RPL36A-HNRNPH2 MLLT11 NEB AMT LRRC8C ANKRD33B ATOX1 MYO1B CCDC144A RUNDC1 PTGES3L-AARSD1 RINL SELPLG HIVEP3 VAC14 OBP2A LNPEP SMYD3 EXTL2 MANEAL B3GALNT1 AP5S1 ATOSB TEP1 ZFYVE1 ARL3 TNFRSF19 SLC6A16 ATF3 LRWD1 C10orf95 SFMBT1 MICB GCA RBL2 OPTN RIMS2 SKAP2 NEGR1 PARP11 GCOM1 UACA MRPL41 MLLT6 ICMT ICAM1 AGK YTHDC2 CENATAC KIF21B RPS10-NUDT3 IL10RA ASB1 KDM3A LETMD1 RPS23 SCN3A KLF16 TRIM55 SLC35A2 KPNA6 EIF2S3 ANKS6 SQLE CDK7 C9orf85 HOXB7
Column: jciinsight-7-151482-s134.xlsx-Table_S7-Unnamed_6
Caption: Supplemental tables 1-11

Paper: PMC9714781 (part 2 of 3)
